Paper: PMC11982200
Source: Rummagene, which extracts columns of genes from supplementary tables. Genes are given as human symbols even where the study used another organism, and not in the table's order.

Column: 41420_2025_2464_MOESM10_ESM.xlsx-Proteins-Gene_names
Genes (120): RPS20 RPS19 RPL27A ERH FHL3 LTF RPS25 RPS10 TXN HSPA1A PCMT1 UQCRC2 SLC25A5 RPL38 DEFA1 RPL12 ERAL1 HSPA8 AKR1C2 RPS3 ALDH1A1 ALB GPHN GLS2 LARP4 JUP PIP TUBA1A HSPA9 ACTB ART4 ENO1 RPS5 PRKDC C4A H4C1 HSPA5 KCNH1 HSD17B4 PRDX1 ATP5F1B AHSG SUB1 FUS FLG2 RPL11 RPL22 DSP RPL18A RALGAPA2 S100A8 YWHAZ LMNA ATP5F1A SEMG1 CASP14 GAPDH RPS18 FABP5 RPL23 DCD LDHA DSG1 PPIA RPS2 ALYREF HSP90AB1 SERPINB12 NUCLEOLIN EEF2 RPS17 PROX1 RPS11 EML3 GRN RPS13 RPL4 EEF1A1 HRNR NPM1 GTF2I RPS23 RPS26 HSPD1 ASAP3 SCYL1 LYZ HCFC1 RPL13 RPS15A TRIM32 ANXA2 PABPC3 SERPINB4 ALK PRDX2 DDI2 HSPE1 TRAP1 RPL27 TUBB SLK UBA52 GLS RPS4X FTL RPS14 YBX3 RPL8 RPS16 FAU RPL35 SFPQ DDX5 RPS29 ENO3 H1-3 OGT TPI1 DHRS2
